Paper: PMC6778137 (part 2 of 2)
Source: Rummagene, which extracts columns of genes from supplementary tables. Genes are given as human symbols even where the study used another organism, and not in the table's order.

Column: 41467_2019_12507_MOESM14_ESM.xlsx-shared_overlap_proteins-Gene_names_primary
Caption: in telophase revealed a complex midbody interactome comprising almost 3000 proteins (Supplementary Data 3, **4**)  Supplementary Data 4
Genes (1201): AHCTF1 KAT7 MT-CO2 ACTR2 MORF4L2 PPIB SMARCC1 ATP5F1C ACADVL ATP5F1A VTN MINK1 DNTTIP2 MRPS31 CSNK1A1L H2AC21 TRA2B AIMP1 RRP1B NCAPD2 LMNA YARS2 MYH14 CALM2 BIRC5 EEF1D MOGS ZFC3H1 RBBP6 NT5DC2 STRBP ZFR STXBP1 NUP93 UTP14C RPL10 FLNA WDR36 NOC4L DDX6 GLYR1 CEP250 TGM3 DDB1 DHX8 CIRBP SRSF9 NUP43 SERBP1 RRS1 SYNCRIP SEC24B SRCAP RAVER1 ILF3 TSR1 ATP5F1B NUP35 SVIL ANK2 TSLIG3B BPTF SEC22B MPDU1 U2AF2 SF1 RPS21 CHD7 SNRPA1 RPL13 RPL29 EXOSC10 CHMP1B ZC3H18 RGPD3 MRPL14 PRPF19 USP7 SUMO1 RPL10A AURKB PPIH ANXA2 PKN2 RPL21 CPSF7 DNAH9 DDX27 SRP68 USP10 PKP2 TRIM28 SRSF7 RTRAF HNRNPD MARK1 YWHAG PRPS1L1 EIF3L VCP MOV10 MRE11 RBM19 BMS1 MYH9 YTHDF2 SMC3 UBAP2L MCM5 VCL DDX46 ACSL4 RPS16 HSPA9 SYNE1 PFKL RPS19 SLX9 MRPL47 WDR43 CUL3 CDC42 HAUS6 RFC4 DNM1 TFRC ALDH18A1 NOL10 HNRNPF CDK1 AKAP9 RPL18 FAU RPL3 CSNK1A1 UGGT1 GFAP TMEM43 RPL10L RPL18A HADHB AGPS NAP1L1 DSG1 SEC23A NCAPG TUBB1 SRRT MTCL1 DNAH10 H1-6 H1-10 NUP98 LIMA1 SF3B1 FLII ACOT9 SEC31A DNAJB11 SRPRA EZR LAMB3 ATP5PD GPRC5A H3-5 ACAA2 RNF40 NIPBL SF3A2 H2AC1 PKP3 GAPDHS YWHAH THRAP3 BOP1 RPS10 AP2B1 CKAP2 GCN1 IWS1 CCT3 CD2BP2 SPTAN1 SRRM1 NDUFA13 QPCTL ILF2 HNRNPA2B1 IDH3B SYMPK NDUFS2 YBX1 ABCF1 PRKAR2A IPO5 TUBGCP4 YWHAB HADH TUFM KARS1 HMMR RBM28 PAXBP1 UQCRC2 MYL6 LEMD2 RBM12B RFC3 SAFB MCM4 RBM5 NUP133 TMEM126A G6PD YY1 SRSF4 HADHA SPTB GSTK1 ATP5PO SACK1H PDHA1 GTF2I H2BC3 TRA2A CORO1B EDC4 DARS1 DDX52 SSR3 PA2G4 RBM6 PDCD6 CALM3 ACSL3 CPSF3 CHAMP1 LUZP1 DDX24 RRP12 PLEC ARHGEF2 EIF3D PHB2 CSNK2A3 PCBP2 ERH RPL36 CPS1 PDCD6IP CTNNA1 RPL12 ATP2A1 H2AX SRSF6 MCRIP2 CHTOP DHX37 KIF5B KPNB1 CPEB4 NUF2 VIRMA HSP90AA1 MTDH CBX1 CBX3 CDK14 AURKC DNAJA2 RPS23 GAPDH DDX47 NEFL RPL22 PRPF38A PAF1 TRIM27 PCBP1 RPS5 HSPB1 RPS3A UPF1 NUP153 SPTBN2 NXF1 ABCF3 SMC2 SAMM50 SMARCA5 FIG4 EIF1B RTCB NUP54 MTCH2 TPM3 RGPD8 RPL4 SEC13 FAM120C ADAR OAS3 RUVBL1 TMED9 DHX16 NIPSNAP1 RPS18 RPLP0 LDHA ARPC1B CHD2 PDIA6 DYNC1H1 DHRS7B ACTR3 AP2A2 PFKP NDUFS3 PTBP1 MRRF DDX50 VDAC2 SLC25A11 HSPD1 EEF1A2 SLC16A3 AGPAT1 CACYBP RPLP1 MRPS34 RPS26 HNRNPH3 SRSF5 TAF15 CTNNBL1 ABCD1 DNAJA1 HDLBP SEC24C TMED10 RPS11 MAT2A EMD SEPTIN11 TUBG2 SPOUT1 RBMX FIP1L1 SEPTIN9 CKAP5 SMC1A NOL7 RAE1 RPL7 DAP3 PDS5A PRPF8 DHCR24 MYBBP1A COX6C RUVBL2 PPP2R1A CC2D1A PELP1 SNRPE IGF2BP2 ACIN1 LMNB1 PBRM1 EIF5AL1 SMARCA1 ZNF326 DDOST PABPC5 DNAJA3 PPP2R1B RPL35 ASPH TMEM214 CCT5 PRPF4 FXR2 MFAP1 HARS1 PABPC1L SLC25A3 CISD1 VRK1 FBL CLPTM1L H1-4 MYADM KIDINS220 CDC42BPB CSNK2A2 PTPMT1 EIF5A RPS15 SFN DHX30 PKM PPP1R12A PHKB PIK3CG PUM3 RAD21 ARPC4 MTA2 PLOD3 FASN VPS13C MISP HNRNPU SUPT16H H1-5 RPS27A RPL26 CCNT1 RBM33 SYNPO SLC3A2 ARPC3 RPL5 KIF22 RPL14 DDX4 SNRPD2 RPS4Y2 SHMT2 ACBD5 H2AC7 SFXN1 DDX5 OSBPL8 ANLN COPA GALNT2 NUP160 FXR1 EXOSC3 CHLSN RPL36AL TOP2B RAI14 VAT1 HEATR1 RBM10 FARSB RFC1 YWHAE ITPR3 CLASP1 PRPH PRPF40A RBM23 PICALM PPAN SLC25A13 BCAR1 ALDOC RPS4Y1 UBTF ARHGAP21 GTPBP4 HP1BP3 BUB3 CENPV SEH1L TPR MVP RPL26L1 EFTUD2 XRCC6 SRSF8 CTCF ERLIN2 IMMT ERC1 BAG2 NOP16 BRIX1 RANGAP1 TIMM44 EIF2S1 PRRC2C RPS8 CYB5R1 CHD8 RNF213 HRNR TUBA4A CALM1 PRDX5 EEF1E1 NUP85 CAD CDC5L NUCLEOLIN ATXN2L RBBP7 ANAPC7 SAMD1 FLNB SART1 RACK1 NOL8 HNRNPL DDX56 EIF4A1 DDX55 IK SNRNP70 CS CSE1L PRRC2A NPM1 TTK NDUFS1 ASPM PARVA SSRP1 RPLP2 SSBP1 PES1 SLC25A12 IARS1 RACGAP1 SEPTIN10 HNRNPA1 RPN1 CCT4 MYO1E AAAS IQGAP1 RPL15 CAPZB TCOF1 TRIM29 EIF2S3B RPL11 SRSF10 TBL3 ESYT2 HNRNPR ALDOA CBX5 PRKDC APOBEC3B NUP37 DHX29 PPL ZC3H11A HNRNPAB RAB13 GNL3L NIN ATP1A1 CLTC PIGG MYO1C COX5A HSD17B10 HNRNPH2 STOM IQGAP3 GFPT1 PRDX4 ASS1 FARSA GNL2 KTN1 INCENP GNL3 AATF PYCR2 TROAP NUFIP2 EIF4B BYSL ILK SLC25A19 NAT10 SPEN SPTBN1 ACLY CUL4A PFKM RPS13 MTREX CHD4 DDX42 SYNM CDK11A SURF4 SRSF12 CSNK2A1 SRP14 COASY PPP1CA NUSAP1 SCYL2 TFAM HNRNPA0 CKAP4 SNW1 SRRM2 NFIC SQOR XRN2 RPL27A YLPM1 RPS27 ECH1 RANBP2 NUP155 SNRNP200 AP2M1 EIF3E HNRNPK KNSTRN PABPC4 SUPT5H RPL17 CHCHD3 RPL38 STOML2 SREK1 MARK3 FEN1 DYNLL2 IDH3A VDAC1 G3BP1 EIF2S2 GOLGB1 HNRNPCL1 KPNA2 U2AF1 SRSF2 DNAJB1 POTEJ CENPF CEP55 IKBIP H2AC6 PABPC3 NOP56 PALLD UACA RSL1D1 MTA3 NASP SEC11A ATRX RPS15A PWP2 PDS5B TKT NONO RPS17 DYNLRB1 TAF5 RCN1 SF3A3 EEF2 CLTCL1 ACTN2 TPM1 RPS7 HSD17B4 MT-ATP6 SSR4 SF3B6 PARP1 HNRNPA1L2 DCTN2 MPHOSPH10 DDX54 OPA1 NDUFA10 RPS25 MCU MTA1 CSRP1 EIF3H HMGA1 TOP1MT SOAT1 EIF4A3 NUMA1 CLPX NOC2L DNAJC11 RPL31 GTF3C4 ELAVL1 SON RPL13A MATR3 SRSF11 MRPL53 BRD2 HELLS EXOSC6 NOP58 NOP10 HSP90AB1 NME1 RAB6A HNRNPH1 NUP107 EMG1 RPP30 HNRNPC RPL27 XPO1 AFF4 SLC25A6 CAPZA2 ABCF2 CSTF2 SPTBN4 FTSJ3 LRPPRC NOC3L AIMP2 PUF60 SLC2A1 POLR1C RPS4X POLDIP3 RPSA MRPS22 GAR1 H2AC20 HDHD5 URB2 SEPTIN8 TTN EIF4A2 SMARCA4 G3BP2 MAPKAP1 SYNE2 COPE VPS35 SEC61B RPF2 CHERP BAG3 CYC1 SMCHD1 RIF1 THOC2 NUP210 NACA CEBPZ PI4KA RAB10 YWHAQ TEX10 SFPQ SRPRB CTNND1 FUS KIF2A ACTC1 ATP5MF SMTN EEF1G ERLIN1 PHGDH TNFAIP2 PHB1 DNAJC9 H2AZ2 MTHFD1L XRN1 CAND1 RPS14 MTCL2 H2BC12 TPM4 MYL12B RDX CCDC86 CDKN2AIP PSPC1 MCM3 SNU13 POTEE SF3B4 MAP7D1 RPS9 ATAD3A RPS29 PTRH2 TPX2 EIF3CL UTP25 WDR75 CANX PYHIN1 SRSF3 KIF20A DHX36 MYL1 COPG1 PRPF38B LONP1 SMC4 RBM27 NCBP1 SMARCC2 RPL23 SNRPB LARP4 EIF4ENIF1 TOP2A PRRC2B TRIM4 AHNAK2 COPB2 SLTM RPN2 GIGYF2 UTP20 MRTO4 IGF2BP1 MAP7 HUWE1 DHX15 MGST3 HNRNPA3 GPX8 DDX39B MDH2 MYL9 TUBB4A H1-2 NOP14 KIF23 SF3B3 RNPS1 RFC2 ABLIM1 AP3B1 RBM3 PHIP NES TCERG1 TSLIG3A RBM14 EXOSC2 COXFA4 ARPC2 EIF3I CDK16 HCFC1 RPS27L SFXN3 FMR1 H2BC5 RPRD1B UBR5 SUN1 UTP3 NUP205 PPIL1 TMPO RPS6 PSMD7 ATP1A3 DDX17 COLGALT1 DOCK5 DRG1 PSMA7 KIF11 RPL32 UTP14A PRPF3 PTBP3 FANCI SND1 NUP42 BAZ1B CNIH4 TECR DES EIF4G2 SMARCA2 SRSF1 PRDX2 PPP1R13L RBM15 SORBS2 SDCBP VIM SMU1 C1QBP MAP7D3 SET PRDX1 ZC3HAV1 HACL2 H2BC12L PCNT RCC2 SEC23B ALDH3A2 MKI67 PRP4K RBMXL3 H2BC13 ZC3H14 USP39 ATAD3B BCLAF1 KIFC3 DDX3Y ORC2 DYNLL1 EIF3F MRPL4 TUBA4B RFC5 NOP2 BANF1 PKLR TOR1AIP1 NEFM AQR AFG2B MCM7 EIF3A IFI16 DCTN1 TUBGCP2 LLPH CPSF6 DIMT1 PARVB SKIC2 SLC39A7 CAPZA1 RPS2 DDX1 RPL19 MYOF ALYREF TIMM50 SERPINH1 UTP4 DHX9 CAPRIN1 LARS1 PLOD1 NARS1 HNRNPM EIF3B H1-1 DKC1 KIF2C LRRC59 SAFB2 ARGLU1 PDCD11 NGDN DHX38 TOP1 AHNAK MYPN MSN HMG20A DPY30 DARS2 GLUD1 ACAT1 TUBB6 RBMXL2 H2AJ KIF14 NOP9 DDX21 NOL6 ACTR1B SUPT6H KHDRBS1 NCOA5 PIGK NUP88 PNN EBNA1BP2 DIAPH3 CIT RARS1 DEK SNRPF RPL7L1 AP2A1 RPL24 ENO1 PABPC1 TJP1 HLTF H1-3 CORO1C NHP2 S100A10 RPL34 RBM8A EDF1 ASNS URB1 MYO1F EIF5B H2BC1 TCF20 MRPL40 CD2AP RPS20 EIF4G1 HYOU1 PAICS TRMT10C HDAC1 MYL6B NIFK NDUFA5 EPS15L1 ERBIN RPL6 AIFM1 PRPF6 CDC73 UHRF1 TARS1 NMT1 RPL37A STAG2 LMNB2 AP3B2 CACTIN PRPS1 BTF3 CCDC127 KHDRBS2 CTTN HSP90B1 RALY NDC1 ACTN4 RCC1 H2AC25 LARP1 MAP4K4 NDUFA9 RPS24 SARNP CPT1A MYO1B MYO18A DSP CHD5 SPAG5 TPM2 WDR3 RPL36A TMEM33 ANXA1 RAN RPL8 PLK1 PPP1CC SNRPD1 APOB DDX18 VAPA LSM4 PPIP5K1 KIF4A RPS3 IGF2BP3 RPS28 RPS12 DHX33 HMGB1 ITPR2 COPB1 MACROH2A1 RPL22L1 TUBB8 RRP7A SEPTIN7 IMP3 EEF1B2 CDCA8 ALB DST XRCC5 ZNF638 MAK16 VDAC3 DIDO1 CSTF3 CCT7 PRC1 LMO7 RPL35A SF3B2 RPL7A JUP KIF18A NAP1L4 PCID2 ITPR1 DPM1 SNRPD3 TMED5 CPSF2 CHD3 RBM25 CFL1 MACROH2A2 PYCR1 HDAC2 PABPC4L ATP5PB RRP9 SF3A1 PSMB2 KIF4B THOC3 SEPTIN14 HACD3 EPPK1 LUC7L SEPTIN6 NDUFB10 RPL28 FERMT2 SACK1D MED1 UTRN SNRPA EPRS1 PACSIN3 TMCO1 PDLIM7 SRP72 SLC27A2 SEC16A MYH10 RAD21L1 RPL23A SNRPB2 EIF3M NUP188 NIP7 XAB2 ATP2A2 ACTR1A COBL CPSF1 CEP170 PSMD13 POLR2A TUBB3 LYAR CCT2 NOLC1 ESYT1 RBMXL1 SKIC8 RSRC2 DSG2 EIF6 CNOT1 H2AZ1 COPG2 ACACA ATAD1 BCAS2 RAP1A PC PCBP3 PGAM5 ACTN1 PLRG1 CLASP2 CSTF1 CCT6A ABCD3 GATAD2B TUBAL3 SDHA AP1B1 SNRNP40 PRPS2 DDX23

Column: 41467_2019_12507_MOESM14_ESM.xlsx-midbody_proteome_only-Gene_names_primary
Caption: in telophase revealed a complex midbody interactome comprising almost 3000 proteins (Supplementary Data 3, **4**)  Supplementary Data 4
Genes (711): TMEM201 EHD4 MACROD1 MPLKIP SORD UBAC2 COL7A1 DDRGK1 IPO4 RHBDD2 EIF5A2 SLC38A6 ETAA1 ANKFY1 PIGT SPCS2 RRBP1 SPCS1 EMC10 NUP58 ALG9 MED14 DEGS1 SYNGAP1 HSPA8 NEDD1 U2SURP SLC75A1 BRWD1 H2BC15 SLC30A6 PHF3 TRIO RPL39 NMD3 EML3 MAPRE1 ACTG1 DNM1L SASS6 ERC2 SEC24A LPGAT1 SLC35F6 CEP43 FKBP11 OXA1L VASP MRPL17 CCDC47 IRS2 CCDC22 FAM204A CDK18 SLC35A2 SMPD4 VPS52 TM9SF4 SERPINC1 UBA52 TAB3 SLC25A31 ZFP42 PTER LUC7L2 OCIAD2 CAMSAP2 TANC1 CCNB1 KATNAL2 SLC16A7 COMMD2 ELOVL1 NCOA1 ZC3H4 SPMAP2L C11orf98 SSR1 MYL12A SLC25A10 RAB8A GRK6 ABCC2 ENTPD8 CSTF2T H2BC21 STX5 VPS37B GPR180 CLN6 UBAP2 CLK3 TMCO5A HTRA2 YIF1B SLC38A5 GARIN5B NDUFA2 HSPA1A ADSL RPP38 NTPCR GOLT1B TOX4 ATPAF2 POTEI DNAJA4 GLE1 FGFR2 LYZ TNIK PRR3 CSRP2 C12orf57 CERS2 CR1L PIN4 WASF3 C1QTNF4 KMT2A SSR2 TUBG1 CARS2 RAB39A WIPF2 AGPAT5 TMEM109 LEP IBA57 HM13 SBF1 PLEKHA5 RNF5 TMBIM6 RSU1 TMTC3 FADS1 ALG10 ODF2 DOCK1 EIF2D COX15 FAM162A VPS26A EVPL RAPH1 DIP2B MRPL49 BRI3BP DNMT1 GPR39 RFT1 SLC30A7 PSRC1 SUMO2 RAB11FIP5 HMGB2 ORAI1 GOSR1 PIGX REEP4 MT-ND5 RAB6B GPHRA DIS3 PQBP1 DPM3 BUD23 CDK11B GTF3C1 NOMO3 WASHC2C SLC27A4 HSPA5 ATP5ME POM121 CCT6B ASCC3 SBDS MCM3AP MSH3 EMC3 PAM16 TUBB PTDSS1 ERMP1 TBK1 CSPP1 GTF2IRD2 COMMD1 PPP2R2B POTEF LPCAT3 CDK6 NDUFAF2 PPIP5K2 SLC16A1 RRM1 SLC16A6 ENAH POLD1 PLP2 KIAA0753 UBXN11 PDLIM5 PRPSAP1 MTG1 C9 BRD4 GTSE1 ROCK2 TMEM161A ZC3H15 ELOB INTS2 NCOR1 HSD17B11 UBP1 PRAF2 PATL1 ALG6 GGCX CKS2 ST13 CDK3 EI24 RCE1 GTF2E2 DECR1 BMAL2 NIPSNAP3B BCL9L MLEC GPAA1 BCS1L ALG5 ANXA5 MAP1A DEPDC7 SRD5A3 SEC63 NDUFS8 SPC24 PIGS ALDH16A1 LEMD3 H2BC18 API5 EPHA2 DYNC1I2 APOOL BAP1 COBLL1 KPNA6 HK1 ITSN2 WBP11 FAM50B DIAPH2 UBC LSM10 WWOX RAB11FIP1 EXOC1 EMC4 SHPRH TARS2 ABHD11 SYDE1 EIF1 NNT DERL1 SNRPN APEX1 LASP1 RPS6KA2 MED15 PTPRF SMC6 MAD1L1 HSPA2 DNAJC8 STT3A PPP1R8 EHD2 NCAPG2 GHITM MBOAT7 ANP32D MDN1 UGGT2 LAMA5 EXOC7 RCOR1 CYB561D2 NUDT21 H2BC17 PHF6 NDUFA12 NCOA3 QSER1 SDF2L1 NCEH1 SLC38A2 GOLIM4 DERL2 SPCS3 GOPC RPS6KA3 ACTA2 ABCC1 SLC30A5 VTI1B TUBA1C PTPRD SEC61A2 ANP32B FAM50A VRK3 ALG10B LEO1 F5 TMEM223 DGAT1 DYNLT1 ARG1 EP400 VPS29 DNM2 AURKA LMF2 AGR2 ARCN1 BAZ1A HIP1R THNSL2 GPHRB VPS45 XXYLT1 TRIM25 SIRT6 EIF1AY ATP1A2 PCF11 ZMPSTE24 RAP1B GTF2IRD2B CEP170B TAP1 ATP2A3 ERGIC2 KIAA1217 UBE2S DDX39A BZW1 ACTB PRSS1 SEC61A1 MGST2 UNC50 USP8 VARS1 EMC6 CA2 NHSL3 CHPT1 SCAMP3 CENPH ACTA1 PUM1 GIT1 STIM1 LRIF1 FOSB FICD ALG8 STAT1 STT3B CYFIP1 UMODL1 MAN1B1 CAMSAP3 WDR82 SLC35B2 NIPSNAP2 CEPT1 ALDOB PIGQ DNM3 CDIPT SRGAP2 LRRIQ1 ANP32A NCLN PPP2R2A ICMT SUMO3 PSMA8 H2AC14 DDX19A NEMP1 COPZ1 EIF1AX MAFK TMEM41A TMEM245 WIZ KPNA5 MGST1 ATP13A1 ACACB SLC25A4 EHD1 HACD1 H2AC12 NPAP1 ACTR3C CDK4 DDX3X NDC80 UBB NOMO2 IFI35 KLC4 HAUS2 SLC67A1 C4A SBNO1 SNAP91 DYNC1LI1 ATXN2 ANKRD17 NCOR2 OAS1 EMC2 DOCK9 MRPS23 THYN1 BAIAP2L1 CDK13 TMEM205 SLC35E1 PIK3R4 CHTF18 TAOK2 WASF2 LMAN2 MZT2A EIF3C RBM15B CPVL PTPN23 TM9SF2 EXOC4 GATAD2A NSUN5 SEC22A KLC2 TUBB4B PPM1L CNOT3 ELOVL5 H3-4 FKBP15 IVD CCDC146 CYCS RPRD2 NME2 KIF2B RBM39 MICOS13 SMAD4 RNF20 DAD1 GOSR2 SELENOI BCL10 MAP4 CLIP1 MZT2B MAP2K3 LBR CRIP2 APOBEC3A JAGN1 CLUH GPAT4 DHODH ABI1 CLDN12 RGPD2 FOXC1 EWSR1 NELFE GAK AP1S1 H2BC14 KPNA1 CCDC50 TANC2 KIF5C ANKHD1 AGTRAP MED8 LCLAT1 SKIC3 TMEM161B ARL6IP6 ZRANB3 EMC1 CEP350 MUC5B NXT1 SLC27A3 NCAPD3 MTMR12 CCDC51 GIT2 NCKAP1L ATP5MG MACO1 DDX19B AGFG1 VKORC1L1 KLC1 GPAT3 NHEJ1 DLD SGPP1 NCAPH SNRPG AP1G1 AGMAT MARK2 PIGO ARL6IP1 SEC61G YY2 BZW2 H1-0 SLC33A1 KCNAB3 RER1 TRIM33 INTS3 RAB11FIP2 MYL3 CROCC TRAM1 UQCRQ ACTG2 NUP214 NCKAP1 KIFC1 ARHGAP31 RBM26 MRPL46 NUCB1 DNAJC17 SAC3D1 CDK2 FH EIF2S3 TARS3 SUB1 RPL30 RGPD1 CALD1 OLA1 AFDN PPP1R10 CDC20 PARP9 DONSON MMGT1 AP3D1 MAFG FKBP3 TK1 MEMO1 MTOR LANCL1 LSM12 CCDC124 TMEM115 TP53BP2 HSPA14 ARL6IP5 PTGES POM121C MAGT1 MYO1G TUBGCP3 TUBB2A ATP11A CEP41 ECPAS REEP3 NOM1 ZNF207 AGPAT2 DIPK2A NEFH ORMDL1 SUMO4 NUP62 LONP2 NOMO1 C3 KIF5A EIF2A SLC35D1 ENY2 ATP5IF1 MTCH1 ARHGAP17 UBE2I ORMDL2 ALG3 NDUFB4 ACOT13 TCEA1 RMP64 SPTA1 PPP2R2D RAD50 EML4 WASHC5 MAP1S TRMT112 HACD2 TRAPPC6B C8orf33 CHD1L HIGD1A EBP CDK15 DHCR7 ZWINT HGS TUBGCP6 CUL4B TUBA1B OSTF1 SLAIN2 EDC3 NDUFB1 HSPA1B PIGU MTO1 ABCB7 SCAF4 AGR3 THEM6 ATN1 PAK4 NIPSNAP3A NPM3 SRGAP1 PPP1R21 SIPA1L1 LRPAP1 HAUS8 ACTR3B ACTBL2 SUN2 CDK12 TLE3 KIF18B RPS6KA1 RNF34 CLCN7 DLGAP5 INPPL1 RNF214 PUM2 NDE1 ARFGAP2 ITSN1 GLUD2 WARS2 ESRRA NRM SCD TMT1A TGFBRAP1 EEF1A1 WASHC2A TUBB2B GTF2F1 SLC25A5 MTHFD1 RSPO4 NDUFAF3 CEP131 COL12A1 EMC7 ETF1 YIPF6 DYNLRB2 TMEM209 SCFD1 MSH2 SRGAP2C F2 TMX2 SPC25 CDK17 H2BC9 PDCD10

Column: 41467_2019_12507_MOESM14_ESM.xlsx-midbody_interactome_only-Gene_names_primary
Caption: in telophase revealed a complex midbody interactome comprising almost 3000 proteins (Supplementary Data 3, **4**)  Supplementary Data 4
Genes (1701): SPIN3 FGF2 DNAH5 AHR RSPRY1 CBS OGDH RANBP1 MAN2B1 MPG RAP2A GTF3C2 CCR7 CNOT6L TIAL1 CHD9 NUP50 TRIM11 MFN1 HCK NHLRC2 PRSS56 SERINC3 LITAF GNAI1 CBLN4 OSBPL5 LUC7L3 POLRMT IQSEC3 PDIA4 WDR12 BNIP3L ITGA10 TSPO HSPH1 ACTR8 PRXL2B CCDC170 CENPE SCIN POGZ THOC5 TRIM39 STON2 UTP6 NKRF AGBL3 KIF27 DAAM1 ATAD3C ZNF415 DPF2 ZRANB2 C4BPB COL5A1 SENP1 SLFN12L SETX UBE2O ZZEF1 MRPS21 PSMC1 DOCK2 CTAGE15 NCBP2 TRIM68 POLR2B INPP5D TXNDC5 PPP3CA TBC1D2B CEP135 POP1 RBM34 CSNK1E SACK1A GSN GRSF1 KDM1A CDC25A PLAA SIRT5 AHSG BRD9 CYB5R3 RBM22 ATP6AP2 RNF180 AZGP1 CSNK2B LRMDA CAP1 OAT CHAF1A GANAB TRIM32 OTUB1 RAP2B ZNF318 THSD7A GNB2 SQSTM1 SNAPC4 TMOD1 BICD1 TBL1Y UBR4 LRRC73 ITIH4 APC2 PEX1 ECHDC1 UQCR10 CTNNA3 UBE4B PNKP SCNN1B SMARCE1 THOC1 KPNA4 FTSJ1 HAGH SHROOM3 FRY RAB9B TSPAN10 NOL9 STIM2 S100A8 SCO1 ZNF830 NSD1 CHORDC1 ALDH1L2 P4HB ARF6 COX4I1 NLRP5 PTCD1 PPWD1 MSRB3 LAMC1 ULK2 TET3 LAMC2 WDTC1 HIBADH YTHDC2 LZTS1 MYO10 SURF6 RALA NF1 PDZD8 CELSR3 CDC42SE2 ABCA2 OXCT2 PGK1 STEAP4 KLHL9 PDLIM1 TEX2 PSMD12 RDH11 SEL1L PCLO AFAP1 PLOD2 ANKRD26 PIH1D1 CSNK1G2 APOBEC3F XPO5 STAU1 COX5B ISOC2 TMED4 TENT5B RAB32 PWP1 ANP32E CTPS2 CD300A MUC13 GNAQ RBMX2 NADK2 PDIA3 EGFR TRIM26 DHX40 ZNF142 PEX3 PRSS2 EIF2AK4 TNRC6C SSX2IP GDNF TLK1 TXNDC12 CTR9 PURA SLC2A12 MRPL23 PCMT1 NSUN2 SORCS2 PSMC3 MYO6 LRRC8B NLN TNFAIP1 TSHR SKP1 PIEZO2 DAPK2 STK26 ACAD11 FAM149B1 DRC11L KIF20B EMSY FDXR GPATCH2 IRAG2 MID1 ITIH3 LSM8 PSMC5 MORC4 PPA1 RIC8A WDR46 EFHB LAMA2 FDPS SNX2 UBA1 HJURP RMDN3 RAP2C ARF3 CEP164 HERC5 NEK2 CFAP20 AFG2A SLC25A18 NFIB DIO3 TPRN TSFM PNP EXOSC4 BCL3 PTPN4 KIAA0930 HSPA4 SHMT1 COIL TOMM22 CCDC180 EMC8 MALT1 MRPL2 GARRE1 P4HA2 AKAP8 SUV39H1 HAX1 MYO3B DCUN1D3 CNN2 GCGR TRAP1 BAZ2B TRIM56 RBFOX2 TOMM70 NANP VPS8 ABT1 INTS1 PNPLA5 TMEM64 BTBD2 PUS1 MYO9B ENG ZNF451 TCHH CALU NOL11 PSMD11 AKAP8L XPC SFSWAP PLD1 FAM120A ZC3H7A SUGP2 KHDRBS3 TBC1D15 FAM110C USP47 MRPL19 CAVIN1 ATG16L1 AIRIM KCNMA1 TEAD1 CLIC2 TPBG MAEA TMEM11 ETFB PSMA4 EXPH5 SERPINB12 DBX2 JUNB MRS2 TOR1A CALML5 SMARCB1 CCDC154 ALPI MRPS10 CSDE1 SPOCK1 AQP8 PRSS3 TOMM40 ART1 MYH3 FBLN7 GALNTL6 DUOX2 COX7A2 MICAL3 PDHA2 GEN1 MEPCE LGALS3 UAP1 SUPV3L1 DSC1 PTBP2 PPIL2 DLG1 S100A6 SSB ITGB1 ATXN10 MRPL44 GLTP AK9 MIEF2 CCDC137 HKDC1 ELFN1 YES1 PROCR RTN4RL2 ELP1 CWC25 RRAS FTH1 DNAH11 RAB12 DNASE1L1 HLA-A ARPC5 RAB35 METTL25 TXLNA ELAVL2 PLPP6 SEMA6A RHOT2 SPIN2A PDZD9 MCM2 CTSA ANKRD18A RUBCN RNASET2 APOBEC3C CORO6 LRRC1 KIF13B POLR2L ERP44 SRPK1 PHF14 CRTAP BIVM NTMT1 DNAJB12 RHOC LRRC9 PAX1 RHOT1 MCL1 PRDX6 TRPC1 SEMA3B NRAS OR4N4 MORC2 SUCLG2 CD44 UNC45A AGK KNOP1 EIF4G3 PLSCR3 LARP1B EPHA5 EEA1 CMSS1 CWF19L2 PAPSS2 PRKCSH IDH3G CDC42EP1 CENPB PAX3 STAU2 CDH19 STK24 DMD JAK1 PGD OLFML2B HSD17B12 TRMT1L WDR5 MTX2 RBM42 FRS2 MRPS28 USP5 AUP1 SH3GLB1 GIGYF1 TNNC2 ADPGK PHLDB2 EFCAB7 ADD2 PLXND1 DDX20 UTP15 C2CD5 ACO2 COL5A2 PLCD1 CLIC1 FLG PLS3 MAPKAPK2 AGO3 SORBS1 SMG6 ALAS1 MYCBP2 S100A7A SMNDC1 FGD4 MAT2B BASP1 CLU DNAJC18 EPHB2 WBP2 EPAS1 AMBRA1 CCAR1 CELSR2 LIMD2 FN3KRP PRAME CTCFL PIK3C2A GDI2 S100A4 AKAP11 TLR6 MRPS26 ATP5F1D SPPL2C NEBL RRP15 NVL ATP8A2 TRIP13 CASP14 CTPS1 RMND1 TRIOBP APRT ACOX1 CYTH1 DBN1 STK3 ACTL6A AFF1 DHTKD1 TFDP2 MARVELD2 FYN PRPF31 NAV2 POLR1B DOCK7 TRIM75 GOLPH3 RAF1 HIPK1 CDK9 TAF8 PRR12 NDUFS7 SAV1 FANCD2 CLINT1 PALS1 NEXN IGSF10 KCTD13 CNOT12 BSG SAMHD1 MIA2 FAM186A NSA2 TNRC18 ARID5B CC2D1B SLC7A5 MRPL50 APP BEND3 PLEKHG1 PTCD2 NAV3 H2BC11 CRACDL ARID1A CHD1 CDC37 ATP5PF PLCG2 CRTC3 PLCB2 TBC1D8B LGALS4 GDA MICAL1 RICTOR RAB5C SETD2 PHLDB1 GLB1 CORO2A HELZ PPP6R3 CRYBG3 UNC13A NDUFA6 GMPS FDFT1 GRTP1 KBTBD3 RFX5 ATP10D MRC2 PCDH8 CHMP4B PPIAL4A PRRC1 MTHFD2 DCD PPFIA4 HSPA4L AKR1B1 LYST PSMC2 FGR PTCHD3 DLST PHETA2 USP6NL PPP1CB SNCB FOXG1 SPATA13 CAMK2G MCM6 RPA3 IMPDH2 APC EIF3G EGFL7 TNPO1 SLC5A2 PSMD2 CPM CYTH3 PFKFB1 SMG8 SAP30BP HMGN1 NSD3 HNRNPCL4 DCAF7 MFN2 INPP5A ADGRF3 USP9Y MAPK3 TUBA3E TAF9B XIRP1 ATOX1 PPOX CCDC68 LSM2 CCDC62 FAM184A AVL9 KPLCE ARAP2 MYO1H BUD13 ZZZ3 SIN3A PTPN1 ARF4 SPECC1 KIF6 SLC25A1 HAUS4 DNAJB6 CHAF1B NLRP9 CPNE3 CNTRL TMA16 YBX2 OBI1 STXBP2 C5orf34 MOS ECHDC3 CSNK1D GOLGA3 SPIRE1 HPSE LAS1L TMEM254 GDF9 XDH RAC2 STX17 TCF23 TMED1 GNA11 TCEANC OR9G1 IQGAP2 COMMD4 TRAPPC3 RBBP4 SLC43A3 RBM4 ACCS USP54 SIPA1L3 ADGRV1 KRR1 PGAM1 TCP1 ARHGAP11B SPG7 FRYL SLC25A22 GNG12 KIFBP RBM17 RAB15 PIWIL2 AMH CCDC25 NPIPB6 CTIF AHSA1 FLOT2 RFWD3 SH3BP4 PATJ FLG2 SRBD1 HELZ2 METAP1 TTC22 ALPG STK25 FBXO21 KHSRP TRMT1 B4GALT7 NLRP13 KLB ATP6V0D1 CMPK1 RAB1A SIK1 CCDC171 WDR62 MRPL41 GYS2 CGN SH3KBP1 TENM3 ADAMTSL4 ARPC5L SRP54 INTS5 ELP3 PATZ1 GP5 MACF1 PDXDC1 KIAA1671 GNB4 STX1A RGS12 CDC40 LARP7 MPP7 POLR1A PPP1R12B SEC14L3 COMT NRIP1 UBXN4 CSNK1G3 STARD9 GNAT3 CIRSR POLR2D SPAG9 NFIA DMAC2 RHOF POLDIP2 STIP1 P2RY11 DLAT BOD1L1 ZNF747 ZNF438 PPP1R9A SACK1F CCNE2 YTHDC1 CD200R1L MYBPC1 COG1 MRPS30 BCKDHA RREB1 HPS5 ACOT8 TASOR SHC1 CCDC185 HERC3 PSMA1 PMFBP1 HSDL2 RCL1 REEP5 KEAP1 ELL2 TMOD2 GNB1L MAP3K4 TXNRD3 GNA13 SLC32A1 TOE1 ATIC ARF1 MPHOSPH6 PSMD3 ALK ZNF695 COL1A2 PTGES3 CTDSPL2 GPRASP1 GALK1 MICAL2 PCK2 CHMP4C CYP4F3 UAP1L1 ACSBG1 FERMT3 NDNF ZNF281 FYRD1 MRPL1 MYH11 NDUFAB1 EDIL3 SACK1B PLD2 LRCH1 ESF1 XPNPEP3 LRRC8C THAP1 GRAMD1C S100A9 MTPN FSCN1 EFR3B TEKT5 RO60 ARVCF SOX5 DNAI4 PCMTD1 ABCG2 HES2 NGRN ORC4 YBX3 NMNAT1 ZNF718 XRCC1 GVQW3 TRIM37 RORA VANGL1 PDXK AGO2 CNN3 INCA1 GART MSI2 IBTK CCDC138 YME1L1 EPS15 TAF2 ABHD12B MSRB2 POLD2 SNTB2 TARBP1 EFCAB13 SLITRK1 SAMD4A AARS1 TFG SLC4A7 MCF2L2 TBCA ESCO2 FBXO39 STAG3 RALGAPA1 TUT7 SPATA32 RNF181 MMS19 FAM161B ANKRD35 SUCLG1 CATSPERB MIS18BP1 TRIM65 STK4 CFL2 CWC15 FARP1 ESAM CUL1 CWC22 FSIP2 SLIRP STAG1 CACNA1I ANAPC5 WDR33 LYPD3 TWF1 MAGED2 PHF2 RASAL2 IARS2 INA MAST2 RRAS2 NUCKS1 WDR74 HNRNPLL ZEB2 EXOSC8 PSME3 TFB1M ADA2 UBA6 RRP1 ZSCAN2 ALG2 CLPB EMILIN2 TOMM20 ARHGEF6 ZNF136 OXSR1 AFG3L2 CCDC93 PSIP1 RAB5A DCAF13 ARFIP1 MED19 DAB2 P3H1 BAG1 UBE2N KIAA1586 ADNP FGD6 EME1 PSMB1 METTL21A DR1 EPB41L5 NKAP KDM5B ZNF107 SLC1A3 SPTY2D1 EPS8L2 YEATS4 UBA2 OBSL1 GEMIN4 TRAPPC4 PLEKHM2 RTTN ZFAT CRYZ ULK1 CARD19 EXOC3L4 FBLL1 RSL24D1 ARHGDIA SDC2 ORC3 SAP18 DDIT3 PPHLN1 FUBP3 IRS4 MEX3D AK6 ROCK1 LETM1 RGPD4 KMT5A ADGRL1 ERAL1 TAMM41 LIN28B BBS1 CD55 SUZ12 PDAP1 FAR1 VRK2 CYBRD1 CYP51A1 ZNF148 BEX2 RCC1L ASB7 TTLL6 EFCAB14 TARDBP CGAS PEF1 CORO1A TRIM5 INTS9 BDKRB2 EPB41L2 PPIL3 RSBN1L CRKL CTDP1 TNRC6B LRRFIP2 LONRF2 ARL6IP4 LRWD1 KCTD10 BDP1 CCDC150 CSAD PPP2CA RECK BTN2A1 OSGEPL1 PGM1 SRP9 L3MBTL2 RAB14 RBFOX3 GNAI3 HACL1 TWF2 SNRPC KCNJ10 RASL12 SPTLC1 MPST DHX57 TBL2 THAP9 RCVRN NAV1 OSBPL3 EFHD2 MLIP SLU7 RALGAPA2 KIF3A EFR3A WDR6 FASTKD4 ETFA RNF123 UCHL5 HNRNPUL1 KIF1A ELAC2 SCAF11 ZSWIM7 POLH DDX60 MPRIP HYCC1 HK2 ITPRID2 HHLA1 METTL3 LYN UQCRC1 HS3ST5 COX6A1 SH3BP5L RAB3D WDR13 AP2S1 SMAD9 FIGN HPS6 NUBP2 VRTN MAIP1 TXN TMPRSS13 ABHD6 SLC71A1 MRPL37 AAR2 MTX3 MAPRE2 PID1 NOP53 MRPL28 ANAPC1 ZNF782 ANXA13 NPEPPS ANTXR1 DNAH12 TNPO2 MMUT TOMM7 RIOX2 HNRNPDL RSF1 BRF1 RAB9A POLR2E FUBP1 CD109 DLK1 FZR1 PCNX2 C6orf62 LTK ATP2B1 GSTM3 ZNF431 EED NOTCH2 SLC67A2 ELOC ALDH1B1 FOLR1 RIT2 SIPA1 SNAP23 CPD VPS41 TMA7 CDKN2A HEATR5A LCK SAMD9L STX1B PSD2 NF2 DDX10 CAVIN3 ZBP1 CSNK1G1 LTBP1 ATL3 NPIPB15 ZNF200 GIPC1 TRAF7 PDHB MELTF TMED2 SPATS2 POR ALDH7A1 MRPL13 HASPIN GSC2 YARS1 RHOG MANF NSF ARHGEF17 DUS3L CHCHD6 LRCH3 POLR2C UPF3B AMOTL1 BRD3 NDUFB8 EP300 DMAP1 ASGR2 IDUA ABTB2 CSTB PNKD DDX31 COLEC12 NDUFV2 TRIM41 PARD3 TBR1 GLOD4 DAZAP1 CDC14B GAD1 MME USF3 RPA2 CABIN1 AMPD2 TMEM97 MGAT5B GET3 VPS36 DENND2B GNB3 PFAS ECHS1 AKR1A1 RCN3 POLR1F PALM2AKAP2 KANK2 MRPL48 SSH2 INF2 C2CD3 GNA14 OXCT1 NAA40 ALMS1 LACRT C1orf226 VSIG8 POTEM UTS2 CTHRC1 NTN3 TRPV5 SPIN1 LACTBL1 MRPL3 SLC22A25 GRWD1 SPG11 ZNF384 CCAR2 PGM2 RBM4B SHCBP1 ATP2B3 SLC15A4 PHLDB3 PDZRN3 CALML3 RDH10 MSH6 GNAL SGF29 VLDLR ZMAT4 GNA12 NAXE HAUS5 FBXO3 LMAN1 STAB1 RPA1 GOLGA2 AGO4 ANKDD1B EIF2AK2 ITGA4 BRAF CLGN CDC23 EIF3K HERC1 MRPS18B POLR1G PSMA5 LARP4B GNB1 CDYL WDR18 TIMM21 HSPB8 DROSHA RALYL PIP5K1B CCSER1 ZMYM4 OTUD4 DLG5 SENP3 STK11IP GPNMB PAK2 MRPS27 HDAC6 PDZD2 RECQL ZSCAN29 PDE1C EML6 ZNF106 LACTB CCDC42 MYO3A TMOD3 SART3 EFHD1 YWHAZ DDX41 RCOR3 PLCXD1 VPS4A CCDC194 RAB21 DNAJC10 MRPL38 CDO1 TNRC6A MAGOH LPCAT1 TLE6 BST2 PKP4 ABHD8 LRRK2 TRANK1 CFAP47 RBM47 MRPL12 ACTL6B GNAS STX11 DYRK1A PNO1 UTP18 BUB1 UHRF2 CDK5RAP2 ATP6V0A1 SMARCD2 UNC80 ANO2 HNRNPUL2 ZNF462 EXOSC9 ATP1B1 SDHAF1 PSMA6 TRIM54 FAF2 DYNC2H1 PIGB GFM1 TMEM127 H4C7 TRIP12 CALR MYOM2 PPP1R12C RWDD3 ZNF408 PMPCA AGO1 MYO5C IKBKG PLAUR HMGN3 CNTNAP4 MAPT BNIP3 PRDX3 GAPVD1 C1orf35 RAB11B CD164L2 IFIH1 SIGLEC10 IPO7 FHAD1 HES4 PEAK1 RORC MYO1D HLA-B ROGDI MUC17 PNPLA8 TEKT2 PPIG PAN2 IL23R SPDEF USP9X CDCA5 CYP11B1 RHOA MRPS35 TNFRSF21 RECQL4 CD59 NAPA P4HA1 CCN1 SPECC1L MDC1 FLNC ALOX12B BTK GBF1 ALPP MICA MPDZ GDAP2 POLI ECI2 MAGOHB SAMD10 VMA22 OTOA NT5E RNF2 HSPA1L CNP RAB1B ENTR1 NELFA SHANK1 INTS4 PPP1R18 ARHGAP11A CFAP210 ABCA13 CTNNB1 ABCC8 DDX49 BRD8 PABPN1 NKAPL CCDC160 FAP ESRP1 HEXA CDC7 MKRN3 MECP2 LSMEM2 TBKBP1 BPI MT-CO3 GPI NSRP1 SLC4A10 ACTL8 NRP2 PSMD1 HMGN2 TADA2B CBX8 NOB1 CLCN1 MACIR CARM1 TRRAP LOC102724594 BAG5 GSDME N4BP3 ACSS3 PDCL3 TJP2 KDM2A PRG4 GPATCH4 NIPAL4 DDA1 RCN2 DDX28 FLOT1 NCKIPSD ENTPD7 FAM81A LSM7 ZNF292 PHKG2 ATG7 DSTN RBBP5 STXBP5 LACC1 ARHGAP33 VWA8 PPFIBP1 BLMH HMGCR TRIM7 NEDD4L TRAPPC9 PADI1 RELA MIF CMYA5 PSMC6 PARP4 STRAP PARK7 YTHDF3 TRIP11 ANXA6 TRAPPC10 USP4 GRAMD1B TMED3 ACADM PSMD4 GPR37 ADRA1D OASL GALNT6 C19orf33 TSC1 BLM TXNL4A HNRNPCL3 HDGFL2 PEX14 GNAO1 PAN3 LPIN1 TXK C4BPA LDHB METTL16 MRM1 ZCCHC17 RING1 DAPK3 WDR59 DPYSL5 ZBED8L GADD45GIP1 ACBD3 OOEP CUX1 PLCD3 CEP83 HMGN4 SNRNP27 MYO1A PPP1R9B SPAG17 CEP162 RALGDS RRP8 OXNAD1 ANKS1B RPF1 DOP1B PAPLN CCDC57 HNRNPCL2 EPB41L4B PCBP4 APOL6 EXT1 GDF11 HOXA3 RABGAP1L TM7SF2 MYO5A DDX51 AKAP17A RAB2A MAP3K7CL RPAP3 H2BC26 ZNF687 SPATA31H1 DNAJC13 MRPL45 ECEL1 LIG3 THAP12 HECTD4 PLEKHG3 AMOTL2 BMP2K PRSS23 CAV2 CNBP PFN1 NEGR1 PPIA KRI1 WDR27 ERGIC1 KIF13A SLC22A2 SH3GL3 GPX4 SPRYD4 ARMC6 RAB7B FAM228B MMP15 CLBA1 RPL3L THOC6 ZC3H13 PLS1 TWNK GAREM2 GBA3 STAT3 MYO9A CHMP4A CRNKL1 GNAI2 KPNA3 ARHGEF15 ICAM1 SBNO2 TAF6 NUP210L WDR1 HLA-C OFD1 PIK3CB INPP5K ZMYND8 MCTP2 ATP5MK ADGRB2 MYOC UBAC1 CUL2 SARS2 WDR87 IQCM CDH9 WDR24 DUSP19 ATXN7L2 SCRIB DNAAF10 HEPACAM PPP6C RIOK1 CLTA ISM2 FKBP4 SPHKAP TPD52L2 TNNI3K LOX IMP4 MAU2 ACSBG2 PDE4DIP CTAG2 GAL3ST4 ACTN3 WRN TFIP11 NAA25 ERP29 IRX4 ZNF362 CCT8 CPEB2 ZNF2 DDX60L ARL1 NANOS3 ATR ZNF320 MTCL3 ARF5 YTHDF1 CCNY MPHOSPH8 MOSPD1 INO80 UCHL1 LOXL2 PML LGALS1 SEC31B MTARC1 ITK IDH2 RPL37 TAGLN2 MYO5B BFSP2 SRC ECT2 TG LCA5L BTN1A1 BCAM CFAP276 RAB7A TFB2M METAP2 CAV1 SBSN USP36 PPT1 THAP5 HEATR5B CDK2AP1 NKTR NUMB PLEKHO2 BCAR3
